Paper: PMC10866687
Source: Rummagene, which extracts columns of genes from supplementary tables. Genes are given as human symbols even where the study used another organism, and not in the table's order.

Column: JCB_202303102_TableS1.xlsx-Suppl_Table_1_MDA_MCF7-Suppl_Table_1_RNA-seq_differential_expression_analysis_MDA-MB-231_vs_MCF7_Data_from_GSE75168_PRJNA302668; JCB_202303102_TableS2.xlsx-Suppl_Table_2_MDA_MCF10A-Suppl_Table_2_RNA-seq_differential_expression_analysis_MDA-MB-231_vs_MCF10A_Data_from_GSE75168_PRJNA302668; JCB_202303102_TableS3.xlsx-Suppl_Table_3_TNBC_ER-Suppl_Table_3_RNA-seq_differential_expression_analysis_TNBC_BC07_vs_ER_BC02_Data_from_GSE75688_PRJNA305054; JCB_202303102_TableS4.xlsx-Suppl_Table_4_TNBC_ER_HER2-Suppl_Table_4_RNA-seq_differential_expression_analysis_TNBC_BC07_vs_ER_HER2_BC03_Data_from_GSE75688_PRJNA305054
Genes (16): MAP1B TRAK1 MAP1A MAPT MACF1 MAP2 SNPH TRAPPC14 FSD1L FSD1 MAP1S CCDC66 MAP4 MTUS1 EML3 CGN
